Paper: PMC3420947
Gene lists read by software from the paper's tables and supplementary files (Rummagene). Names were converted to human gene symbols, whatever the organism studied; row order is not kept.

Column: pgen.1002897.s016.xls-Sheet1-Unnamed_1; pgen.1002897.s019.xls-Tabelle1-Unnamed_1
Caption: influence caspase-3/7 activity in mammalian cells in the presence of YFP-ATXN1Q82NT (Figure 1E and **Table S2**)  Human genes encoding YFP-ATXN1Q82NT toxicity or aggregation modulators. The genes encoding YFP-ATXN1Q82NT toxicity modulators were initially identified in cDNA overexpression experiments in COS-1 cells. In further studies their effects on YFP-ATXN1Q82NT aggregation was investigated. Finally, we examined whether identified YFP-ATXN1Q82NT toxicity modulators also influence YFP-ATXN3Q73 toxicity and aggregation in COS-1 cells.(XLS)  Click here for additional data file
Genes (21): RAN, MED15, CRK, DNAJB4, RPL8, RPSA, EIF2S3, ATP6V1E1, AFG3L2, RPL10, ATP5PB, PSMD7, SNRPB, VPS4B, SNRPD2, PSMB6, NEK8, NAPA, PUM1, RPLP0, PHAF1

Column: pgen.1002897.s023.xls-Tabelle1-Table_S9_List_of_oligonucleotides_for_qPCR_experiments
Caption: performed in triplicate. The sequences of oligonucleotides used in qPCR experiments are displayed in **Table S9**  List of oligonucleotides for qPCR experiments.(XLS)  Click here for additional data file
Genes (6): MED15, CRK, PSMB6, PUM1, EIF2S3, NEK8

Column: pgen.1002897.s021.xls-Tabelle1-Unnamed_2
Caption: For cell-based modifier screens, we cloned 202 computationally selected genes (**Table S7**)  List of cDNA entry clones for construction of destination plasmids.(XLS)  Click here for additional data file
Genes (200): PHAF1, UBA1, SNRPD3, RAB5B, GSPT2, RPS19, ARCN1, PUM1, HSPA1A, FASN, SNAP29, PIK3CA, IPO5, CPS1, RPL7A, RPLP0, CDC5L, POLR1H, RAB1A, TRIP6, SCFD1, UBC, DAB2, RAD54B, PSMD7, DNAJC7, PSMA1, RORC, RPL13, PTCH1, YY1AP1, ATP6V1H, SIRT1, EIF4ENIF1, KMO, RPL26L1, RPS12, UBE2H, HSD17B12, VCP, EIF1AY, CFL1, ZHX1, SNU13, ENTPD6, TGDS, ATP6V1E1, GSS, RPL31, EEF2, UQCRB, PSMB6, PREB, PRPF31, RPS27A, ATP6V0D1, EIF5, KLHL12, RPL18, PLRG1, SPCS1, R3HDM1, ATP5PD, PSMD11, PSMB3, TLE5, RPL5, CHMP2A, PSMD14, RPL11, DNAH2, DAZAP2, FKBP2, BAG6, ATP5F1B, NUDT21, CRK, TRAF2, CCT5, OGDH, SECISBP2, PPP6R2, CCT7, SPCS3, ATP5PB, AARS1, ATP5F1A, RPL6, TUBA1A, PES1, DNAJB4, NAPA, RPL39, RPL23, SNRPB, POM121, CSE1L, RPS2, RPS21, FARSB, CHMP4B, FAH, C1orf94, ATP5F1D, ETF1, TCP1, PICK1, NSDHL, PRIM1, UBQLN4, GCA, VPS53, CTBP2, EIF3E, ACTG1, CCNK, RAD54L2, RPL15, PSMA7, FOXP2, MPI, TRIM32, RPL10, RPL18A, NLK, PSMB2, RPL8, ALG2, CAMK1, ATP6V1B2, RPS5, TFG, RAD23A, TNXB, HSPA2, NUTF2, SF3A3, ENY2, LDB1, MED15, EDF1, RPL14, U2AF1, SREBF1, RPL17, SNW1, RPSA, AHCY, YTHDC1, RPS10, RPS3, EEF1A2, PRPF8, AP1G1, IMPA1, RPS16, EIF2S2, NUP155, RPS3A, RHOXF2, SNRPF, UBE2I, VPS4B, PSMC3, HSPA9, NEK8, ENTPD5, RBPMS, XAB2, TBC1D5, SNRPG, EIF2S3, AFG3L2, PSMB7, RPL19, UBE2E3, RPL24, EIF4A2, RAPGEF4, SF3B4, SF3B3, RBFOX2, HDAC2, GTPBP4, CTBP1, U2AF2, SIN3A, DDX39A, SEH1L, ACTB, CS, SNRPD2, PSMB8, RPL22, CCT2, TDRD7, ELP5, HSPA8, RAN, MAT1A

Column: pgen.1002897.s017.xls-Sheet1-Table_S3_Selected_genes_for_siRNA_knock-down_experiments_in_cell-based_assays
Caption: assays, 10 of which (67%) reproducibly influenced the toxicity of YFP-ATXN1Q82NT (Figure 2A and **Table S3**)  Selected genes for siRNA knock-down experiments in cell-based assays. 15 genes encoding potential ATXN1Q82NT toxicity modifiers were investigated in cell-based siRNA knock-down experiments.(XLS)  Click here for additional data file
Genes (15): CRK, NEK8, ATP6V1E1, MED15, PUM1, SNRPD2, AFG3L2, RPL10, RPSA, EIF2S3, RPLP0, PSMB6, DNAJB4, RAN, PHAF1

Column: pgen.1002897.s015.xls-Table-Unnamed_4
Caption: (87%) were available as full-length cDNAs for modifier screens in a cell model system (**Table S1**)  List of human genes encoding potential ATXN1 toxicity and aggregation modifiers. Genes encoding putative modifier proteins were predicted using the available literature information from modulator studies in lower model organisms. In addition, interaction partners of polyQ-containing disease proteins (ATXN1, ATXN2, ATXN3 and ATXN7) were selected as potential modulator proteins.(XLS)  Click here for additional data file
Genes (232): HSPA9, CCT6A, NLK, RPL18, PRPF31, FASN, RAD54B, DNAJC7, HSD17B2, PREB, NAPA, VPS4B, PTCH1, TFG, RPL5, YTHDC1, EIF4ENIF1, ATP5F1D, C1orf94, PSMC3, RPS10, ATP6V1H, CTBP2, NEK8, FCN2, TRIP6, SUPT16H, CRNKL1, ARCN1, TUBA1A, CCT2, SNW1, RPL19, CSE1L, EEF2, RPS12, UBA1, SNU13, ELP5, UBE2H, DAB2, VCP, SNRPB, RPS27A, IPO5, ENY2, RPLP0, RPL39, BAG6, RPS3, SPCS1, DUOX2, DAZAP2, FKBP2, RAB5B, AP1G1, DNAJB4, EIF2S2, SNAP29, NUDT21, CPS1, PPP6R2, CFL1, RPL13, TDRD7, ACTB, GSS, NBAS, PUM1, RPL26L1, RPL14, TRIM32, CDC5L, SNRPG, HDAC2, ENTPD5, EIF1AY, RPL6, CPO, RPS15, PSMD11, ATXN2, RAN, CTBP1, YY1AP1, SF3B3, ATP6V1B2, RPL10, XAB2, RPL23, EIF3E, MAT1A, GCA, SIRT1, CCT5, AFG3L2, HSD17B12, RPS18, RPS3A, PHAF1, ATP5F1A, RPSA, ATP6V0A4, RPS21, FAH, RPS5, LDB1, PSMD7, SEH1L, CCT7, TNXB, UBQLN4, PSMB6, PSMB7, PSMB3, DDX39A, CCT4, KLHL12, DNAH2, MED15, PSMD14, RPS19, RPL22, PICK1, ATP5PB, PSMB2, TRAF2, HMGCS1, NSDHL, UBE2I, KMO, MPI, AARS1, TBC1D5, SREBF1, SF3B1, HSPA1A, OGDH, HSPA2, ATP6V1A, ENTPD6, USP8, PSMA7, RAPGEF4, AHCY, RHOXF2, PRIM1, RPL15, NUTF2, SIN3A, PIK3CA, FAM151B, EDF1, GSPT2, PES1, SCFD1, UBE2E3, HSPA8, RPL18A, CCNK, UQCRB, EIF2S3, CRK, RAD54L2, RPL7A, RAB1A, ETF1, CHMP2A, UBC, RPL17, VPS53, GBF1, RBPMS, ATP6V0D1, ATP5PD, LRRC15, ATP5F1B, CHMP4B, SF3B4, PRPF8, NPAS4, ADARB1, RPS16, RPL11, DNAJC13, IMPA1, SNRPD3, EEF1A2, EIF4A2, U2AF2, FOXP2, ATP6V1E1, CNOT1, RBFOX2, ZFP3, PTF1A, RPL24, SNRPD2, POLR2B, ACTG1, RPL31, PCBP3, RPL8, ACACB, SPCS3, SNRNP200, FARSB, PLRG1, SECISBP2, U2AF1, ACE, SF3A3, RPS2, TLE5, PSMA1, R3HDM1, RORC, SNRPF, TGDS, TCP1, ALG2, EIF5, CS, MED13L, POLR1H, CAMK1, PSMB8, POM121, ZHX1, GTPBP4, NUP155, RAD23A

Column: pgen.1002897.s015.xls-Table-Unnamed_5
Genes (5): ATXN2, ATXN1, ATXN7, ATXN1L, ATXN3
